Paper: PMC7417679
Gene lists read by software from the paper's tables and supplementary files (Rummagene). Names were converted to human gene symbols, whatever the organism studied; row order is not kept.

Column: fneur-11-00810.nxml--mRNA
Caption: total of 19 nodes (including 4 lncRNAs, 9 miRNAs, 6 hub mRNAs) (Figure 6, **Table 3**)  The lncRNA-mRNA pairs with significant correlationsFBXL7PTBP1PTBP2RBBP6SRSF1UBE2Q2
Genes (6): SRSF1, FBXL7, PTBP1, PTBP2, UBE2Q2, RBBP6
